Paper: PMC10342111
Gene lists read by software from the paper's tables and supplementary files (Rummagene). Names were converted to human gene symbols, whatever the organism studied; row order is not kept.

Column: ijms-24-11130.pdf-4-DPYSL2
Genes (6): GFAP, C4B, PARK7, GAPDH, SYT1, PRDX6

Column: ijms-24-11130.pdf-5-STMN1
Genes (6): YWHAE, CLU, NME1, MSN, TPI1, APOE
